Gene lists read by software from the paper's tables and supplementary files (Rummagene). Names were converted to human gene symbols, whatever the organism studied; row order is not kept.

Genes (300): ABL1 ABL2 ADAMTS20 ADGRA2 ADGRB3 ADGRL3 AFF1 AFF3 AKAP9 AKT2 ALK APC AR ARID1A ARID2 ARNT ASXL1 ATF1 ATM ATR AURKA AURKB AXL BCL11A BCL11B BCL2 BCL2L2 BCL6 BCL9 BCR BIRC5 BLM BLNK BRD3 BRIP1 BUB1B CARD11 CBL CCND1 CCND2 CD79B CDH1 CDH11 CDH2 CDH20 CDH5 CDK12 CDK4 CDK6 CDK8 CDKN2A CDKN2B CHEK1 CIC CILK1 CMPK1 COL1A1 CRBN CRTC1 CSF1R CSMD3 CTNNA1 CYP2C19 CYP2D6 DAXX DCC DDB2 DDIT3 DDR2 DICER1 DNMT3A DPYD DST EGFR EML4 EP300 EP400 EPHA3 EPHA7 EPHB1 EPHB4 EPHB6 ERBB2 ERBB3 ERBB4 ERCC1 ERCC2 ERCC4 ERCC5 ERG ESR1 ETS1 ETV1 EXT1 EXT2 EZH2 FANCA FANCD2 FANCG FAS FBXW7 FGFR2 FGFR3 FGFR4 FH FLCN FLI1 FLT1 FLT3 FLT4 FN1 FOXP1 FZR1 G6PD GATA2 GATA3 GNA11 GNAS GRM8 GUCY1A2 HIF1A HLF HNF1A HSP90AA1 HSP90AB1 IDH1 IDH2 IGF1R IGF2 IGF2R IKBKB IKBKE IKZF1 IL21R IL7R ING4 IRS2 ITGA10 ITGA9 ITGB2 ITGB3 JAK1 JAK2 JAK3 KAT6A KAT6B KDM5C KDR KIT KMT2A KMT2C KNL1 KRAS LAMP1 LIFR LPP LRP1B LTF LTK MAF MAGI1 MALT1 MAML2 MAP2K1 MAP2K2 MAP3K7 MARK1 MARK4 MBD1 MCL1 MDM4 MEN1 MET MITF MLH1 MLLT10 MMP2 MN1 MSH6 MTOR MTR MTRR MUC1 MUTYH MYCL MYH11 MYH9 NCOA1 NCOA4 NF1 NFKB1 NFKB2 NIN NKX2-1 NOTCH1 NOTCH2 NOTCH4 NSD1 NSD2 NTRK1 NTRK3 NUMA1 NUP214 NUP98 PARP1 PAX3 PAX5 PAX7 PAX8 PBX1 PDE4DIP PDGFB PDGFRA PDGFRB PER1 PGAP3 PIK3C2B PIK3CA PIK3CG PIK3R1 PIK3R2 PIM1 PKHD1 PLCG1 PLEKHG5 PML PMS1 PMS2 POT1 POU5F1 PRDM1 PRKDC PTCH1 PTEN PTPN11 PTPRD PTPRT RAD50 RAF1 RALGDS RB1 RECQL4 REL RET RNASEL RNF213 ROS1 RPS6KA2 RRM1 RUNX1 SAMD9 SDHA SDHB SETD2 SF3B1 SGK1 SMAD2 SMARCA4 SMO SRC SSX1 STK11 STK36 SUFU SYNE1 TAF1 TAF1L TAL1 TCF12 TCF3 TCF7L2 TCL1A TET1 TET2 TGFBR2 TGM7 THBS1 TNFAIP3 TNFRSF14 TNK2 TP53 TPR TRIM24 TRIM33 TRIP11 TRRAP TSC1 TSC2 TSHR UBR5 UGT1A1 VHL WRN WT1 XPA XPC XPO1 XRCC2 ZNF384 ZNF521
Column: pone.0106862.s004.xls-LX102-Gene_ID
Caption: set of variant calls for each sample is included as an excel spreadsheet in **File S1**  Unfiltered variant calls across all samples. (XLS)  Click here for additional data file

Genes (302): ABL1 ABL2 ADAMTS20 ADGRA2 ADGRB3 ADGRL3 AFF1 AFF3 AKAP9 AKT2 ALK APC AR ARID1A ARID2 ARNT ASXL1 ATF1 ATM ATR ATRX AURKA AURKB AXL BCL11A BCL11B BCL2 BCL2L2 BCL6 BCL9 BCR BIRC3 BIRC5 BLM BLNK BRAF BRD3 BRIP1 BUB1B CARD11 CBL CCND1 CCND2 CD79B CDH1 CDH11 CDH2 CDH20 CDH5 CDK12 CDK4 CDK6 CDKN2A CDKN2B CHEK1 CIC CILK1 CMPK1 COL1A1 CRBN CREBBP CRTC1 CSF1R CSMD3 CTNNB1 CYP2D6 DAXX DCC DDB2 DDIT3 DDR2 DICER1 DNMT3A DPYD DST EGFR EML4 EP300 EP400 EPHA3 EPHA7 EPHB1 EPHB4 EPHB6 ERBB2 ERBB3 ERBB4 ERCC1 ERCC2 ERCC4 ERCC5 ERG ESR1 ETS1 ETV1 EXT1 EXT2 EZH2 FANCA FANCD2 FANCG FAS FGFR2 FGFR3 FGFR4 FH FLCN FLT1 FLT3 FLT4 FN1 FOXL2 FOXP1 FZR1 GATA2 GATA3 GDNF GNA11 GNAS GRM8 GUCY1A2 HIF1A HLF HNF1A HOOK3 HSP90AA1 HSP90AB1 IDH1 IDH2 IGF1R IGF2R IKBKB IKBKE IKZF1 IL21R IL7R ING4 IRS2 ITGA10 ITGA9 ITGB2 ITGB3 JAK1 JAK2 JAK3 KAT6A KDM6A KDR KEAP1 KIT KMT2A KMT2C KNL1 KRAS LAMP1 LCK LIFR LPP LRP1B LTF LTK MAF MAFB MAGI1 MALT1 MAML2 MAP2K1 MAP2K2 MAP3K7 MARK1 MARK4 MBD1 MCL1 MDM4 MEN1 MET MITF MLH1 MLLT10 MMP2 MN1 MSH6 MTOR MTR MTRR MUC1 MUTYH MYCL MYH11 MYH9 NCOA1 NCOA4 NF1 NFKB1 NFKB2 NIN NKX2-1 NOTCH1 NOTCH2 NOTCH4 NSD1 NTRK1 NTRK3 NUMA1 NUP214 NUP98 PAK3 PARP1 PAX3 PAX5 PAX7 PAX8 PBRM1 PBX1 PDE4DIP PDGFB PDGFRA PDGFRB PER1 PGAP3 PIK3C2B PIK3CA PIK3CG PIK3R1 PIK3R2 PKHD1 PLCG1 PLEKHG5 PML PMS1 PMS2 POT1 POU5F1 PRDM1 PRKDC PTCH1 PTEN PTPRD PTPRT RAD50 RALGDS RB1 RECQL4 REL RET RNASEL RNF213 ROS1 RPS6KA2 RRM1 RUNX1 RUNX1T1 SAMD9 SDHA SDHB SETD2 SF3B1 SGK1 SMARCA4 SMO SOCS1 SOX11 SRC SSX1 STK11 SUFU SYNE1 TAF1 TAF1L TAL1 TCF12 TCF3 TCF7L2 TCL1A TET1 TET2 TGFBR2 TGM7 THBS1 TNFAIP3 TNFRSF14 TNK2 TP53 TPR TRIM24 TRIM33 TRIP11 TRRAP TSC1 TSC2 TSHR UBR5 UGT1A1 USP9X WRN WT1 XPA XPC XPO1 XRCC2 ZNF384 ZNF521
Column: pone.0106862.s004.xls-PDX-LX102-Gene_ID
Caption: set of variant calls for each sample is included as an excel spreadsheet in **File S1**  Unfiltered variant calls across all samples. (XLS)  Click here for additional data file

Genes (292): ABL1 ABL2 ADAMTS20 ADGRA2 ADGRB3 ADGRL3 AFF1 AFF3 AKAP9 AKT2 AKT3 ALK APC AR ARID1A ARID2 ARNT ASXL1 ATF1 ATM ATR ATRX AURKA AURKB AXL BAP1 BCL10 BCL11A BCL11B BCL2 BCL2L2 BCL3 BCL6 BCL9 BCR BIRC2 BIRC3 BIRC5 BLM BLNK BMPR1A BRIP1 BTK BUB1B CARD11 CBL CCND1 CCND2 CD79B CDH1 CDH11 CDH2 CDH20 CDH5 CDK12 CDKN2A CDKN2B CHEK1 CIC CMPK1 COL1A1 CRBN CRTC1 CSF1R CSMD3 CYP2D6 DAXX DCC DDB2 DDIT3 DDR2 DICER1 DNMT3A DPYD DST EGFR EML4 EP300 EP400 EPHA3 EPHA7 EPHB1 EPHB4 EPHB6 ERBB2 ERBB3 ERBB4 ERCC1 ERCC2 ERCC4 ERCC5 ERG ESR1 ETS1 ETV1 ETV4 EXT1 EZH2 FANCA FANCD2 FANCF FANCG FAS FGFR2 FGFR3 FGFR4 FLCN FLT1 FLT3 FLT4 FN1 FOXL2 FOXP1 GATA2 GATA3 GDNF GNAS HIF1A HLF HNF1A HOOK3 HRAS HSP90AA1 HSP90AB1 IDH2 IGF1R IGF2R IKBKB IKBKE IKZF1 IL6ST IL7R ING4 IRS2 ITGA10 ITGA9 ITGB2 ITGB3 JAK2 JAK3 JUN KAT6A KDM5C KDM6A KDR KEAP1 KIT KMT2A KMT2C KNL1 KRAS LAMP1 LIFR LPP LRP1B LTF LTK MAF MAGI1 MALT1 MAML2 MAP2K2 MAP3K7 MARK1 MARK4 MBD1 MCL1 MDM2 MDM4 MEN1 MET MLH1 MLLT10 MMP2 MN1 MRE11 MSH2 MSH6 MTOR MTR MTRR MUTYH MYB MYC MYCL MYH11 MYH9 NCOA1 NCOA4 NF1 NFKB1 NFKB2 NIN NOTCH1 NOTCH2 NOTCH4 NSD1 NTRK1 NTRK3 NUMA1 NUP214 NUP98 PARP1 PAX3 PAX5 PAX7 PAX8 PBRM1 PBX1 PDE4DIP PDGFB PDGFRA PDGFRB PER1 PGAP3 PIK3C2B PIK3CA PIK3CD PIK3CG PIK3R1 PIK3R2 PKHD1 PLCG1 PLEKHG5 PML PMS1 PMS2 POT1 POU5F1 PPP2R1A PRKDC PTCH1 PTPN11 PTPRD PTPRT RAD50 RALGDS RARA RB1 RECQL4 RET RNASEL RNF213 ROS1 RPS6KA2 RRM1 RUNX1 SAMD9 SDHA SDHB SDHC SETD2 SF3B1 SGK1 SMARCA4 SMO SOX11 SRC SSX1 STK11 SUFU SYK SYNE1 TAF1 TAF1L TAL1 TCF12 TCF3 TCF7L2 TCL1A TET1 TET2 TFE3 TGFBR2 TGM7 THBS1 TIMP3 TNFAIP3 TNFRSF14 TNK2 TP53 TPR TRIM24 TRIM33 TRRAP TSHR UBR5 USP9X WRN XPC XPO1 ZNF521
Column: pone.0106862.s004.xls-LX103-Gene_ID
Caption: set of variant calls for each sample is included as an excel spreadsheet in **File S1**  Unfiltered variant calls across all samples. (XLS)  Click here for additional data file

Genes (299): ABL1 ABL2 ACVR2A ADAMTS20 ADGRA2 ADGRB3 ADGRL3 AFF3 AKAP9 AKT2 ALK AMER1 AR ARID1A ARID2 ARNT ASXL1 ATF1 ATM ATR ATRX AURKA AURKB AXL BCL10 BCL11A BCL11B BCL2L1 BCL2L2 BCL6 BCL9 BCR BIRC3 BIRC5 BLM BLNK BMPR1A BRD3 BRIP1 BUB1B CARD11 CBL CCND2 CCNE1 CD79B CDC73 CDH1 CDH11 CDH2 CDH20 CDH5 CDK12 CDK4 CDK6 CDKN2A CHEK1 CHEK2 CIC CILK1 CMPK1 COL1A1 CRBN CRTC1 CSF1R CSMD3 CYLD CYP2C19 CYP2D6 DCC DDB2 DDR2 DEK DICER1 DNMT3A DPYD DST EGFR EML4 EP300 EPHA3 EPHA7 EPHB1 EPHB4 EPHB6 ERBB2 ERBB3 ERBB4 ERCC2 ERCC4 ERCC5 ERG ESR1 ETS1 ETV1 EXT2 EZH2 FANCA FANCD2 FANCG FAS FGFR2 FGFR3 FGFR4 FLCN FLT1 FLT3 FLT4 FN1 FOXL2 FOXO3 FOXP1 G6PD GATA2 GATA3 GDNF GNA11 GNAS GRM8 GUCY1A2 HIF1A HLF HNF1A HOOK3 HRAS HSP90AA1 HSP90AB1 IDH2 IGF1R IGF2 IGF2R IKBKB IKBKE IKZF1 IL2 IL21R IL7R ING4 IRS2 ITGA10 ITGA9 ITGB2 ITGB3 JAK2 JAK3 KDM6A KDR KEAP1 KIT KLF6 KMT2C KNL1 KRAS LAMP1 LIFR LPP LRP1B LTF LTK MAF MAFB MAGI1 MALT1 MAML2 MAP2K2 MAP3K7 MARK1 MARK4 MBD1 MCL1 MDM2 MDM4 MEN1 MET MLH1 MLLT10 MMP2 MN1 MPL MRE11 MSH6 MTOR MTR MTRR MUC1 MUTYH MYB MYCL MYH11 MYH9 NBN NCOA1 NCOA4 NF1 NFKB1 NFKB2 NIN NKX2-1 NOTCH1 NOTCH2 NOTCH4 NSD1 NTRK1 NTRK3 NUMA1 NUP214 PAK3 PARP1 PAX3 PAX5 PAX7 PBRM1 PDE4DIP PDGFB PDGFRA PDGFRB PER1 PGAP3 PHOX2B PIK3C2B PIK3CA PIK3CD PIK3CG PIK3R1 PIK3R2 PKHD1 PLAG1 PLEKHG5 PML PMS2 POT1 POU5F1 PRDM1 PRKAR1A PRKDC PTGS2 PTPN11 PTPRD PTPRT RAD50 RALGDS RB1 RECQL4 REL RET RNASEL RNF213 ROS1 RPS6KA2 RRM1 RUNX1 SAMD9 SBDS SDHA SDHB SETD2 SF3B1 SGK1 SMARCA4 SMARCB1 SMO SOX2 SRC STK11 STK36 SUFU SYNE1 TAF1 TAF1L TAL1 TBX22 TCF12 TCF3 TET1 TET2 TFE3 TGFBR2 TGM7 THBS1 TNFAIP3 TNK2 TP53 TPR TRIM24 TRIM33 TRIP11 TRRAP TSC1 TSC2 TSHR UBR5 USP9X WRN WT1 XPA XPC XPO1 XRCC2 ZNF384 ZNF521
Column: pone.0106862.s004.xls-PDX-L103-Gene_ID
Caption: set of variant calls for each sample is included as an excel spreadsheet in **File S1**  Unfiltered variant calls across all samples. (XLS)  Click here for additional data file

Genes (302): ABL1 ABL2 ACVR2A ADAMTS20 ADGRA2 ADGRB3 ADGRL3 AFF1 AFF3 AKAP9 AKT2 ALK AMER1 APC AR ARID1A ARID2 ARNT ASXL1 ATF1 ATM ATR ATRX AURKA AURKB AXL BCL10 BCL11B BCL2L2 BCL3 BCL6 BCL9 BCR BIRC3 BIRC5 BLM BLNK BMPR1A BRAF BRD3 BRIP1 BTK BUB1B CARD11 CBL CCND1 CCND2 CCNE1 CD79B CDC73 CDH1 CDH11 CDH2 CDH20 CDH5 CDK12 CDK4 CDK6 CDKN2A CHEK1 CHEK2 CIC CILK1 CMPK1 COL1A1 CRBN CREBBP CRTC1 CSF1R CSMD3 CTNNA1 CYP2C19 CYP2D6 DCC DDB2 DDR2 DEK DICER1 DNMT3A DPYD DST EGFR EML4 EP300 EP400 EPHA3 EPHA7 EPHB1 EPHB4 EPHB6 ERBB2 ERBB3 ERBB4 ERCC2 ERCC4 ERCC5 ERG ESR1 ETS1 ETV1 EXT2 EZH2 FANCA FANCD2 FANCF FANCG FAS FGFR2 FGFR3 FGFR4 FLCN FLT1 FLT3 FLT4 FN1 FOXO3 FOXP1 FOXP4 G6PD GATA2 GATA3 GNA11 GNAS GRM8 GUCY1A2 HIF1A HLF HNF1A HOOK3 HRAS HSP90AA1 HSP90AB1 IDH2 IGF1R IGF2R IKBKB IKBKE IKZF1 IL2 IL21R IL7R IRS2 ITGA10 ITGA9 ITGB2 ITGB3 JAK2 JAK3 KDM6A KDR KEAP1 KIT KMT2C KNL1 KRAS LAMP1 LIFR LPP LRP1B LTF LTK MAF MAGI1 MALT1 MAML2 MAP2K2 MAP3K7 MARK1 MARK4 MBD1 MCL1 MDM2 MDM4 MEN1 MET MLH1 MLLT10 MMP2 MN1 MPL MRE11 MSH6 MTOR MTR MTRR MUC1 MUTYH MYB MYCL MYH11 MYH9 NBN NCOA1 NCOA2 NCOA4 NF1 NF2 NFKB1 NFKB2 NIN NKX2-1 NLRP1 NOTCH1 NOTCH2 NOTCH4 NSD1 NTRK1 NTRK3 NUMA1 NUP214 NUP98 PARP1 PAX3 PAX5 PAX7 PBRM1 PBX1 PDE4DIP PDGFB PDGFRA PDGFRB PER1 PGAP3 PIK3C2B PIK3CA PIK3CD PIK3CG PIK3R1 PIK3R2 PIM1 PKHD1 PLAG1 PLEKHG5 PML PMS2 POT1 POU5F1 PRDM1 PRKAR1A PRKDC PTGS2 PTPRD PTPRT RAD50 RALGDS RARA RB1 RECQL4 RET RNASEL RNF213 ROS1 RPS6KA2 RRM1 RUNX1 SAMD9 SBDS SDHA SDHB SETD2 SF3B1 SGK1 SMARCA4 SMARCB1 SMO SRC STK11 STK36 SUFU SYNE1 TAF1 TAF1L TAL1 TBX22 TCF12 TCF3 TET1 TET2 TFE3 TGFBR2 TGM7 THBS1 TNFAIP3 TNK2 TP53 TPR TRIM24 TRIM33 TRIP11 TRRAP TSC1 TSC2 TSHR UBR5 USP9X WRN WT1 XPA XPC XPO1 XRCC2 ZNF521
Column: pone.0106862.s004.xls-LX104-Gene_ID
Caption: set of variant calls for each sample is included as an excel spreadsheet in **File S1**  Unfiltered variant calls across all samples. (XLS)  Click here for additional data file

Genes (300): ABL2 ACVR2A ADAMTS20 ADGRA2 ADGRB3 ADGRL3 AFF1 AFF3 AKAP9 AKT2 AKT3 ALK APC AR ARID1A ARID2 ARNT ASXL1 ATF1 ATM ATR ATRX AURKA AURKB AXL BCL10 BCL11A BCL11B BCL2 BCL2L2 BCL3 BCL6 BCL9 BCR BIRC3 BIRC5 BLM BLNK BMPR1A BRAF BTK BUB1B CARD11 CBL CCND1 CCND2 CD79B CDH1 CDH11 CDH2 CDH20 CDH5 CDK12 CDKN2A CHEK1 CMPK1 COL1A1 CRBN CREBBP CRTC1 CSF1R CSMD3 CTNNB1 CYP2D6 DAXX DCC DDB2 DDIT3 DDR2 DICER1 DNMT3A DPYD DST EGFR EML4 EP300 EP400 EPHA3 EPHA7 EPHB1 EPHB4 EPHB6 ERBB2 ERBB3 ERBB4 ERCC1 ERCC2 ERCC4 ERCC5 ERG ESR1 ETS1 ETV1 ETV4 EXT1 EZH2 FANCA FANCD2 FANCG FAS FBXW7 FGFR1 FGFR2 FGFR3 FGFR4 FH FLCN FLT1 FLT3 FLT4 FN1 FOXL2 FOXP1 FOXP4 GATA2 GATA3 GDNF GNA11 GNAS HIF1A HLF HNF1A HRAS HSP90AA1 HSP90AB1 IDH2 IGF1R IGF2 IGF2R IKBKB IKBKE IL6ST IL7R ING4 IRS2 ITGA10 ITGA9 ITGB2 ITGB3 JAK2 JAK3 JUN KAT6A KAT6B KDM6A KDR KEAP1 KIT KMT2A KMT2C KNL1 KRAS LAMP1 LIFR LPP LRP1B LTF LTK MAF MAGI1 MALT1 MAML2 MAP2K2 MAP3K7 MARK1 MARK4 MBD1 MCL1 MDM2 MDM4 MEN1 MET MLH1 MLLT10 MMP2 MN1 MRE11 MSH6 MTOR MTR MTRR MUTYH MYB MYC MYCL MYH11 MYH9 NCOA1 NCOA2 NCOA4 NF1 NFKB1 NFKB2 NIN NKX2-1 NOTCH1 NOTCH2 NOTCH4 NSD1 NTRK1 NTRK3 NUMA1 NUP214 NUP98 PAK3 PARP1 PAX3 PAX5 PAX7 PAX8 PBRM1 PBX1 PDE4DIP PDGFB PDGFRA PDGFRB PER1 PGAP3 PHOX2B PIK3C2B PIK3CA PIK3CD PIK3CG PIK3R1 PIK3R2 PKHD1 PLAG1 PLCG1 PLEKHG5 PML PMS1 PMS2 POT1 POU5F1 PPP2R1A PRKDC PTCH1 PTEN PTPRD PTPRT RAD50 RAF1 RALGDS RB1 RECQL4 RET RNASEL RNF213 ROS1 RPS6KA2 RRM1 RUNX1 RUNX1T1 SAMD9 SDHA SDHB SDHC SETD2 SF3B1 SGK1 SMARCA4 SMARCB1 SMO SOX11 SOX2 SRC SSX1 STK11 SUFU SYK SYNE1 TAF1 TAF1L TAL1 TCF12 TCF3 TCF7L2 TCL1A TET1 TET2 TFE3 TGM7 THBS1 TNFAIP3 TNFRSF14 TNK2 TP53 TPR TRIM24 TRIM33 TRRAP TSHR UBR5 USP9X WRN WT1 XPC XPO1 XRCC2 ZNF521
Column: pone.0106862.s004.xls-PDX-LX104-Gene_ID
Caption: set of variant calls for each sample is included as an excel spreadsheet in **File S1**  Unfiltered variant calls across all samples. (XLS)  Click here for additional data file

Genes (297): ABL1 ABL2 ACVR2A ADAMTS20 ADGRA2 ADGRB3 ADGRL3 AFF1 AFF3 AKAP9 AKT1 AKT2 ALK APC AR ARID1A ARID2 ARNT ASXL1 ATF1 ATM ATR ATRX AURKA AURKB AXL BCL10 BCL2 BCL2L2 BCL6 BCL9 BCR BIRC2 BIRC5 BLNK BMPR1A BRD3 BRIP1 BUB1B CARD11 CBL CCND1 CCNE1 CD79B CDH1 CDH11 CDH2 CDH20 CDH5 CDK12 CDK4 CDKN2A CHEK1 CHEK2 CIC CMPK1 COL1A1 CRBN CRTC1 CSF1R CSMD3 CTNNA1 CYLD CYP2D6 DAXX DCC DDB2 DDIT3 DDR2 DEK DICER1 DNMT3A DPYD DST EGFR EML4 EP300 EP400 EPHA3 EPHA7 EPHB1 EPHB4 ERBB2 ERBB3 ERBB4 ERCC1 ERCC2 ERCC3 ERCC4 ERCC5 ERG ESR1 ETS1 ETV1 ETV4 EXT1 EXT2 EZH2 FANCA FANCD2 FANCG FAS FGFR2 FGFR3 FGFR4 FLCN FLI1 FLT1 FLT3 FLT4 FN1 FOXP4 FZR1 GATA2 GATA3 GNA11 GNAS GRM8 HIF1A HLF HNF1A HOOK3 HSP90AA1 IGF1R IGF2R IKBKB IKBKE IKZF1 IL6ST IL7R ING4 IRS2 ITGA10 ITGA9 ITGB2 ITGB3 JAK2 JAK3 KAT6A KAT6B KDM5C KDM6A KDR KEAP1 KIT KMT2A KMT2C KNL1 KRAS LAMP1 LIFR LPP LRP1B LTF LTK MAF MAGI1 MALT1 MAML2 MAP2K2 MAP3K7 MARK1 MARK4 MBD1 MCL1 MDM4 MEN1 MET MLH1 MLLT10 MMP2 MN1 MSH6 MTOR MTR MTRR MUC1 MUTYH MYCL MYD88 MYH11 MYH9 NBN NCOA1 NCOA2 NCOA4 NF1 NF2 NFKB1 NFKB2 NIN NOTCH1 NOTCH2 NOTCH4 NSD1 NSD2 NTRK1 NTRK3 NUMA1 NUP214 NUP98 PARP1 PAX3 PAX5 PAX7 PBRM1 PBX1 PDE4DIP PDGFB PDGFRA PDGFRB PER1 PGAP3 PIK3C2B PIK3CA PIK3CD PIK3CG PIK3R1 PIK3R2 PIM1 PKHD1 PLCG1 PLEKHG5 PML PMS2 POT1 POU5F1 PRDM1 PRKAR1A PRKDC PTCH1 PTGS2 PTPRD PTPRT RAD50 RALGDS RARA RB1 RECQL4 RET RNASEL RNF213 ROS1 RPS6KA2 RRM1 RUNX1 RUNX1T1 SAMD9 SDHA SDHB SDHC SETD2 SF3B1 SGK1 SH2D1A SMAD2 SMARCA4 SMO SRC STK11 STK36 SUFU SYK SYNE1 TAF1L TAL1 TCF12 TCF3 TCF7L1 TET1 TET2 TFE3 TGFBR2 TGM7 THBS1 TIMP3 TNFAIP3 TNK2 TOP1 TP53 TPR TRIM24 TRIM33 TRIP11 TRRAP TSC1 TSC2 TSHR UBR5 USP9X WRN WT1 XPA XPC XPO1 ZNF384 ZNF521
Column: pone.0106862.s004.xls-LX105-Gene_ID
Caption: set of variant calls for each sample is included as an excel spreadsheet in **File S1**  Unfiltered variant calls across all samples. (XLS)  Click here for additional data file

Genes (305): ABL1 ABL2 ACVR2A ADAMTS20 ADGRA2 ADGRB3 ADGRL3 AFF3 AKAP9 AKT1 AKT2 ALK AR ARID1A ARID2 ARNT ASXL1 ATF1 ATM ATR ATRX AURKA AURKB AXL BCL10 BCL11A BCL2 BCL2L2 BCL6 BCL9 BCR BIRC5 BLNK BMPR1A BRAF BRD3 BRIP1 BUB1B CARD11 CBL CCND1 CCND2 CCNE1 CD79B CDH1 CDH11 CDH2 CDH20 CDH5 CDK12 CDK4 CDK6 CDKN2A CEBPA CHEK1 CHEK2 CIC CMPK1 COL1A1 CRBN CREBBP CRTC1 CSF1R CSMD3 CTNNA1 CTNNB1 CYLD CYP2D6 DAXX DCC DDB2 DDIT3 DDR2 DEK DICER1 DNMT3A DPYD DST EGFR EML4 EP300 EP400 EPHA3 EPHA7 EPHB1 EPHB4 ERBB2 ERBB3 ERBB4 ERCC1 ERCC2 ERCC3 ERCC4 ERCC5 ERG ESR1 ETS1 ETV1 ETV4 EXT1 EXT2 EZH2 FANCA FANCD2 FANCG FAS FGFR2 FGFR3 FGFR4 FLCN FLI1 FLT1 FLT3 FLT4 FN1 FOXL2 FOXP1 FOXP4 FZR1 G6PD GATA1 GATA2 GDNF GNA11 GNAS GRM8 HIF1A HLF HNF1A HOOK3 HSP90AA1 IGF1R IGF2R IKBKB IKBKE IKZF1 IL6ST IL7R ING4 IRS2 ITGA10 ITGA9 ITGB2 ITGB3 JAK2 JAK3 KAT6A KAT6B KDM5C KDM6A KDR KEAP1 KIT KMT2A KMT2C KNL1 KRAS LAMP1 LIFR LPP LRP1B LTF LTK MAF MAFB MAGI1 MALT1 MAML2 MAP2K2 MAP3K7 MARK1 MARK4 MBD1 MCL1 MDM4 MEN1 MET MLH1 MLLT10 MMP2 MN1 MSH6 MTOR MTR MTRR MUC1 MUTYH MYCL MYD88 MYH11 MYH9 NBN NCOA1 NCOA2 NCOA4 NF1 NFKB1 NFKB2 NIN NOTCH1 NOTCH2 NOTCH4 NSD1 NTRK1 NTRK3 NUMA1 NUP214 NUP98 PARP1 PAX3 PAX5 PAX7 PAX8 PBRM1 PBX1 PDE4DIP PDGFB PDGFRA PDGFRB PER1 PGAP3 PHOX2B PIK3C2B PIK3CA PIK3CD PIK3CG PIK3R1 PIK3R2 PKHD1 PLCG1 PLEKHG5 PML PMS2 POT1 POU5F1 PRDM1 PRKAR1A PRKDC PTCH1 PTGS2 PTPRD PTPRT RAD50 RAF1 RALGDS RARA RB1 RECQL4 RET RNASEL RNF213 ROS1 RPS6KA2 RRM1 RUNX1 RUNX1T1 SDHA SDHB SDHC SETD2 SF3B1 SGK1 SH2D1A SMAD2 SMARCA4 SMO SRC STK11 STK36 SUFU SYK SYNE1 TAF1 TAF1L TAL1 TCF3 TCF7L1 TET1 TET2 TFE3 TGM7 THBS1 TIMP3 TNFAIP3 TNK2 TOP1 TP53 TPR TRIM24 TRIM33 TRIP11 TRRAP TSC1 TSC2 TSHR UBR5 USP9X WRN WT1 XPA XPC XPO1 XRCC2 ZNF384 ZNF521
Column: pone.0106862.s004.xls-PDX-LX105-Gene_ID
Caption: set of variant calls for each sample is included as an excel spreadsheet in **File S1**  Unfiltered variant calls across all samples. (XLS)  Click here for additional data file

Genes (280): ABL1 ABL2 ACVR2A ADAMTS20 ADGRA2 ADGRB3 ADGRL3 AFF1 AFF3 AKAP9 AKT1 AKT2 AKT3 ALK APC AR ARID1A ARID2 ARNT ASXL1 ATM ATR AURKA AURKB AXL BCL10 BCL11A BCL11B BCL2 BCL2L2 BCL6 BCL9 BCR BIRC3 BIRC5 BLM BLNK BRAF BRD3 BRIP1 BUB1B CARD11 CBL CCND1 CCND2 CD79B CDH1 CDH11 CDH2 CDH20 CDK12 CDK4 CDKN2A CHEK1 CIC CMPK1 COL1A1 CRBN CREBBP CRTC1 CSF1R CSMD3 CTNNA1 CYP2C19 CYP2D6 DAXX DCC DDB2 DDIT3 DDR2 DEK DICER1 DNMT3A DPYD DST EGFR EML4 EP300 EP400 EPHA7 EPHB1 EPHB4 EPHB6 ERBB3 ERBB4 ERCC1 ERCC2 ERCC4 ERCC5 ERG ESR1 ETV1 EXT1 EXT2 EZH2 FANCD2 FANCG FAS FGFR2 FGFR3 FGFR4 FLCN FLI1 FLT1 FLT3 FLT4 FN1 FOXL2 FOXP1 FOXP4 G6PD GATA2 GNA11 GRM8 GUCY1A2 HIF1A HNF1A HSP90AA1 HSP90AB1 IDH2 IGF1R IGF2 IGF2R IKBKB IKBKE IL2 IL6ST IL7R ING4 ITGA10 ITGA9 ITGB2 ITGB3 JAK2 KAT6A KAT6B KDR KIT KMT2A KMT2C KNL1 KRAS LAMP1 LIFR LPP LRP1B LTF MAF MALT1 MAML2 MAP2K2 MAP3K7 MAPK8 MARK1 MARK4 MDM2 MDM4 MEN1 MET MLH1 MLLT10 MMP2 MN1 MRE11 MSH2 MSH6 MTOR MTR MTRR MUC1 MUTYH MYCL MYD88 MYH11 MYH9 NBN NCOA1 NCOA2 NF1 NF2 NFKB1 NFKB2 NIN NOTCH1 NOTCH2 NOTCH4 NSD1 NTRK1 NTRK3 NUMA1 NUP214 NUP98 PARP1 PAX3 PAX5 PAX7 PAX8 PBX1 PDE4DIP PDGFB PDGFRA PDGFRB PER1 PGAP3 PIK3C2B PIK3CA PIK3CD PIK3CG PIK3R1 PIK3R2 PKHD1 PLAG1 PLCG1 PLEKHG5 PML PMS2 POT1 POU5F1 PRDM1 PRKDC PSIP1 PTCH1 PTGS2 PTPRD PTPRT RAD50 RALGDS RB1 RECQL4 RET RNF213 ROS1 RPS6KA2 RRM1 RUNX1 SAMD9 SDHA SDHB SETD2 SGK1 SMARCB1 SMO SOX11 SRC STK11 STK36 SUFU SYNE1 TAF1 TAF1L TAL1 TCF3 TCF7L2 TET1 TET2 TFE3 TGM7 THBS1 TLR4 TNFAIP3 TNK2 TP53 TPR TRIM24 TRIM33 TRIP11 TRRAP TSC1 TSC2 TSHR UBR5 VHL WRN WT1 XPA XPC XPO1 XRCC2 ZNF384 ZNF521
Column: pone.0106862.s004.xls-LX106-Gene_ID
Caption: set of variant calls for each sample is included as an excel spreadsheet in **File S1**  Unfiltered variant calls across all samples. (XLS)  Click here for additional data file

Genes (281): ABL1 ABL2 ACVR2A ADAMTS20 ADGRA2 ADGRB3 ADGRL3 AFF1 AFF3 AKAP9 AKT1 AKT2 AKT3 ALK APC AR ARID1A ARID2 ARNT ASXL1 ATM ATR AURKA AURKB AXL BAP1 BCL10 BCL11A BCL11B BCL2 BCL2L2 BCL3 BCL6 BCL9 BCR BIRC3 BIRC5 BLM BLNK BRAF BRD3 BRIP1 BUB1B CARD11 CBL CCND1 CCND2 CD79B CDH1 CDH11 CDH2 CDH20 CDK12 CDK4 CDKN2A CHEK1 CIC CMPK1 COL1A1 CRBN CREBBP CRTC1 CSF1R CSMD3 CTNNA1 CYP2C19 CYP2D6 DAXX DCC DDB2 DDIT3 DDR2 DEK DICER1 DNMT3A DPYD DST EGFR EML4 EP300 EP400 EPHA7 EPHB1 EPHB4 EPHB6 ERBB2 ERBB3 ERBB4 ERCC1 ERCC2 ERCC4 ERCC5 ERG ESR1 ETV1 EXT1 EXT2 EZH2 FANCD2 FANCG FAS FGFR2 FGFR3 FGFR4 FLCN FLT1 FLT3 FLT4 FN1 FOXL2 FOXP1 FOXP4 G6PD GATA2 GDNF GNA11 GRM8 GUCY1A2 HIF1A HNF1A HSP90AA1 HSP90AB1 IDH2 IGF1R IGF2 IGF2R IKBKB IKBKE IL2 IL6ST IL7R ING4 IRS2 ITGA10 ITGA9 ITGB2 ITGB3 JAK2 KAT6A KDR KIT KMT2A KMT2C KNL1 KRAS LAMP1 LIFR LPP LRP1B LTF MAF MALT1 MAML2 MAP2K2 MAP3K7 MAPK8 MARK1 MARK4 MDM2 MDM4 MEN1 MET MLH1 MLLT10 MMP2 MN1 MRE11 MSH6 MTOR MTR MTRR MUC1 MUTYH MYCL MYD88 MYH11 MYH9 NBN NCOA1 NCOA2 NF1 NF2 NFKB1 NFKB2 NIN NOTCH1 NOTCH2 NOTCH4 NSD1 NTRK1 NTRK3 NUMA1 NUP214 NUP98 PARP1 PAX3 PAX5 PAX7 PAX8 PBX1 PDE4DIP PDGFB PDGFRA PDGFRB PER1 PGAP3 PIK3C2B PIK3CA PIK3CD PIK3CG PIK3R1 PIK3R2 PKHD1 PLAG1 PLCG1 PLEKHG5 PML PMS2 POT1 POU5F1 PRDM1 PRKDC PSIP1 PTCH1 PTGS2 PTPRD PTPRT RAD50 RALGDS RECQL4 RET RNF213 ROS1 RPS6KA2 RRM1 RUNX1 SAMD9 SDHA SDHB SETD2 SGK1 SMARCB1 SMO SOX11 SRC STK11 STK36 SUFU SYK SYNE1 TAF1 TAF1L TAL1 TCF3 TCF7L2 TET1 TFE3 TGM7 THBS1 TLR4 TNFAIP3 TNK2 TP53 TPR TRIM24 TRIM33 TRIP11 TRRAP TSC1 TSC2 TSHR UBR5 USP9X WRN WT1 XPA XPC XPO1 XRCC2 ZNF384 ZNF521
Column: pone.0106862.s004.xls-PDX-LX106-Gene_ID
Caption: set of variant calls for each sample is included as an excel spreadsheet in **File S1**  Unfiltered variant calls across all samples. (XLS)  Click here for additional data file

Genes (301): ABL1 ABL2 ACVR2A ADAMTS20 ADGRA2 ADGRB3 ADGRL3 AFF1 AFF3 AKAP9 AKT1 AKT2 AKT3 ALK APC AR ARID1A ARNT ASXL1 ATF1 ATM ATR ATRX AURKA AURKB AXL BCL10 BCL2 BCL2L2 BCL6 BCL9 BCR BIRC2 BIRC3 BIRC5 BLNK BMPR1A BRD3 BRIP1 BTK BUB1B CARD11 CBL CCND1 CCND2 CCNE1 CD79B CDC73 CDH1 CDH11 CDH2 CDH20 CDH5 CDK12 CDK6 CDKN2A CHEK1 CILK1 CMPK1 COL1A1 CRBN CREBBP CRTC1 CSF1R CSMD3 CTNNA1 CYP2C19 CYP2D6 DAXX DCC DDB2 DDR2 DEK DICER1 DNMT3A DPYD DST EGFR EML4 EP300 EP400 EPHA3 EPHA7 EPHB1 EPHB4 EPHB6 ERBB2 ERBB3 ERBB4 ERCC1 ERCC2 ERCC4 ERCC5 ERG ESR1 ETS1 ETV4 EXT2 EZH2 FANCA FANCD2 FANCG FAS FGFR2 FGFR3 FGFR4 FLCN FLT1 FLT3 FLT4 FN1 FOXP1 GATA2 GATA3 GDNF GNA11 GNAS GRM8 GUCY1A2 HIF1A HLF HNF1A HOOK3 HRAS HSP90AA1 HSP90AB1 IDH2 IGF1R IGF2R IKBKB IKBKE IKZF1 IL2 IL6ST IL7R ING4 IRS2 ITGA10 ITGA9 ITGB2 ITGB3 JAK1 JAK2 JAK3 KAT6B KDR KEAP1 KIT KMT2A KMT2C KNL1 KRAS LAMP1 LIFR LPP LRP1B LTF LTK MAF MAGI1 MALT1 MAML2 MAP2K2 MAP3K7 MARK1 MARK4 MBD1 MCL1 MDM2 MDM4 MEN1 MET MLH1 MLLT10 MMP2 MN1 MRE11 MSH2 MSH6 MTOR MTR MTRR MUC1 MUTYH MYCL MYH11 MYH9 NBN NCOA1 NCOA2 NCOA4 NF1 NFKB1 NFKB2 NIN NOTCH1 NOTCH2 NOTCH4 NPM1 NSD1 NSD2 NTRK1 NTRK3 NUMA1 NUP214 NUP98 PAK3 PARP1 PAX3 PAX5 PAX7 PAX8 PBX1 PDE4DIP PDGFRA PDGFRB PER1 PHOX2B PIK3C2B PIK3CA PIK3CB PIK3CD PIK3CG PIK3R1 PIK3R2 PKHD1 PLCG1 PLEKHG5 PML PMS2 POT1 POU5F1 PRDM1 PRKDC PSIP1 PTCH1 PTGS2 PTPRD RAD50 RAF1 RALGDS RB1 RECQL4 RET RNASEL RNF213 ROS1 RPS6KA2 RRM1 RUNX1 SDHA SDHB SETD2 SF3B1 SGK1 SMAD2 SMARCA4 SMARCB1 SMO SOCS1 SRC SSX1 STK11 SUFU SYNE1 TAF1L TAL1 TCF12 TCF3 TCF7L1 TCL1A TET1 TET2 TFE3 TGFBR2 TGM7 THBS1 TIMP3 TLR4 TNFAIP3 TNFRSF14 TNK2 TOP1 TP53 TPR TRIM24 TRIM33 TRIP11 TRRAP TSC1 TSC2 TSHR UBR5 USP9X WRN WT1 XPA XPC XPO1 ZNF384 ZNF521
Column: pone.0106862.s004.xls-LX107-Gene_ID
Caption: set of variant calls for each sample is included as an excel spreadsheet in **File S1**  Unfiltered variant calls across all samples. (XLS)  Click here for additional data file

Paper: PMC4156408 (part 1 of 2)
